Gene lists read by software from the paper's tables and supplementary files (Rummagene). Names were converted to human gene symbols, whatever the organism studied; row order is not kept.

Genes (26): AACS ACSBG1 ACSBG2 ACSF2 ACSF3 ACSL1 ACSL3 ACSL4 ACSL5 ACSL6 ACSM1 ACSM2A ACSM2B ACSM3 ACSM4 ACSM5 ACSM6 ACSS1 ACSS2 ACSS3 SLC27A1 SLC27A2 SLC27A3 SLC27A4 SLC27A5 SLC27A6
Column: v1.xml-Table_1-ACSS1

Paper: PMC8693597
